Paper: PMC6807290
Gene lists read by software from the paper's tables and supplementary files (Rummagene). Names were converted to human gene symbols, whatever the organism studied; row order is not kept.

Column: mmc2.doc-1-Gene
Genes (13): CCL2, HDAC1, HDAC11, HDAC2, HDAC3, HDAC4, HDAC6, IL10, MRC1, SOD1, SOD2, TLR2, TLR4
